Source: Rummagene, which extracts columns of genes from supplementary tables. Genes are given as human symbols even where the study used another organism, and not in the table's order.

Genes (6): ABCA1 OCA2 SNX19 SULT4A1 ABCG1 SREBF1
Column: 12944_2024_Article_2304.nxml-Table_2-UCSC_RefGene

Genes (12): NEB ABCG1 SLC43A1 MYLIP CPT1A LVRN SEZ6 SCEL ATG4D ABCA1 SNX19 SREBF1
Column: 12944_2024_Article_2304.nxml-Table_3-UCSC_RefGene

Genes (16): PHGDH CLMP CPT1A NHERF1 SKI TBCD SLC43A1 SLC7A11 ZFR2 MSMO1 DHCR24 TXNIP ABCG1 RPS6KA2 SREBF1 SLC1A5
Column: 12944_2024_Article_2304.nxml-Table_4-UCSC_RefGene

Paper: PMC11429307
